Source: Rummagene, which extracts columns of genes from supplementary tables. Genes are given as human symbols even where the study used another organism, and not in the table's order.

Genes (630): ABI1, ABI2, ACVR2A, ACVR2B, ADAMTS18, ADARB2, ADCY9, ADGRB3, AFAP1, AFG3L2, AFTPH, AGO2, AGO4, AKT3, ALDH1A3, AMER2, ANKRD13C, ANP32A, AP1AR, AP1S3, APBA1, APLP2, APP, ARF6, ARHGEF3, ARID2, ARID3B, ARNT2, ARRDC3, ARSJ, ASPHD2, ASXL2, ASXL3, ATF2, ATG2B, ATG7, ATMIN, ATP11A, ATP11C, ATP1B1, ATP2A2, ATP2B1, ATP2B2, ATP6V1C1, ATP8A1, ATXN1, ATXN7, B3GALT1, B3GNT4, BAAT, BACH2, BAZ2B, BCL2, BCL6, BCL9, BEND3, BHLHE40, BHLHE41, BICDL1, BIRC6, BMF, BPTF, BRD1, BRWD1, BTBD3, C2CD5, C6orf62, CACNA2D1, CALM1, CAMK2G, CAMSAP2, CAPRIN2, CBFA2T3, CBLB, CBX4, CBX7, CBX8, CCAR1, CCNJ, CCNK, CDC27, CDC42BPA, CDK17, CDK8, CDON, CDS1, CDYL, CECR2, CFL2, CHD1, CHD7, CHD9, CHIC1, CLASP1, CNKSR2, CNKSR3, CNOT1, CNOT2, CNR1, CNTNAP2, COL5A1, COPS3, CPEB4, CPNE2, CPT1A, CREB1, CREBRF, CRIM1, CSTF3, CTBP1, CTDSPL, CTTNBP2NL, CUL3, CUL5, CXXC5, CYLD, CYP26B1, DDX3X, DDX3Y, DIP2C, DLG2, DLGAP2, DMXL2, DNAH3, DOCK4, DOCK7, DPP6, DPYSL2, DRD1, DUSP10, DUSP5, DUSP6, DYRK2, E2F5, E2F7, EGR1, EIF4A2, ELAVL2, ELAVL4, ELP4, EML1, EMX2, EN2, ENAH, EPB41L3, EPC1, EPC2, EPHA4, ERG, ESR1, EVI5, EVX2, EXT1, FAM135A, FAM13B, FAM171A1, FAM222B, FBXL17, FBXO11, FBXO33, FGD4, FIGN, FMR1, FNDC3B, FNIP2, FOS, FOXK1, FOXK2, FOXP1, FRS2, FRYL, G3BP2, GABRA1, GAPVD1, GATA6, GFPT1, GHR, GID4, GLCCI1, GNAO1, GNAQ, GPD1L, GPR137C, GRB10, GREB1L, GRIA2, GRIK2, GRIK4, GRM1, GRM5, GRM7, GSKIP, GXYLT1, HAND2, HCN1, HDAC9, HECA, HECW2, HEPHL1, HEY2, HIC2, HIPK1, HIPK3, HLF, HNRNPH1, HNRNPK, HOMER1, HOXA1, HOXA11, HOXB8, HOXC8, HS2ST1, HS6ST1, HSP90B1, HSPA5, HYCC2, IGDCC3, IGF2BP2, IGF2BP3, INHBA, INO80, INO80D, INPP5A, IPMK, IPO5, IPPK, IQCJ-SCHIP1, IQGAP2, IRS2, ITFG1, ITGB8, ITSN1, JADE2, JARID2, JAZF1, JCAD, KANK1, KAT2B, KCNA4, KCNH1, KCNQ5, KCTD16, KDM5A, KIAA1549L, KIF1B, KIF3B, KLF15, KLF3, KLF6, KLF7, KLHL2, KLHL29, KMT2A, KMT2C, KMT2E, KPNA4, KPNB1, KRAS, KRT222, LCLAT1, LCOR, LEMD3, LGALSL, LHX9, LIN28A, LIN28B, LMO1, LMO3, LNX2, LRBA, LRIG2, LRP12, LRP4, LRRC8D, LRRN1, MAB21L2, MAEA, MAMDC2, MAN2A1, MAP1B, MAP3K1, MAP3K3, MAP4K4, MAPK8, MAPRE2, MARCHF11, MARCKS, MARK1, MB21D2, MBNL1, MBOAT2, MCC, MCTS1, MED26, MEF2A, MEX3A, MEX3B, MGA, MIER3, MINAR1, MITF, MLLT3, MON2, MOSPD1, MSANTD3-TMEFF1, MSI2, MTCL1, MTF2, MTMR10, MTMR9, MTPN, MTURN, MYBL1, MYCBP2, MYO1E, NAA50, NAB1, NACC2, NBEA, NCOA2, NEXMIF, NFATC2, NIPBL, NKAIN2, NLK, NMT1, NMT2, NOG, NOL4, NOVA1, NPEPPS, NPTN, NR3C1, NR4A3, NR6A1, NREP, NRP1, NRXN1, NUCKS1, NUS1, NWD2, OLFM3, ONECUT2, ONECUT3, OSBPL3, PABIR2, PAFAH1B1, PAK5, PALM2AKAP2, PALS1, PAM, PAN3, PANK4, PAX5, PAX9, PBX1, PBX3, PCDHA1, PCDHA10, PCDHA11, PCDHA12, PCDHA13, PCDHA2, PCDHA3, PCDHA4, PCDHA5, PCDHA6, PCDHA7, PCDHA8, PCDHA9, PCDHAC1, PCDHAC2, PCSK1, PDAP1, PDE10A, PDE5A, PDGFA, PDGFRA, PDPK1, PEX5L, PGRMC2, PHACTR4, PHF2, PHIP, PHLDA1, PHOX2B, PI4K2B, PIAS1, PICALM, PIK3R3, PITPNB, PITX2, PKN2, PKNOX1, PLAG1, PLCB1, PLCL2, PLEKHA3, PLPP3, PLPPR4, PNISR, POLA1, POU2F1, PPFIA1, PPP1CB, PPP1R12B, PPP2R2C, PPP2R5E, PPP3R1, PRDM1, PRDM16, PRICKLE2, PRKACB, PRKAR2A, PRKCE, PRKG1, PROX1, PRRC2C, PTBP2, PTBP3, PTEN, PTGR3, PTPN4, PTPRE, PTPRN2, PTPRR, PUM1, PYGO1, QKI, QSER1, RAB11FIP2, RAB22A, RAB3GAP2, RAB8B, RAD21, RALA, RALGAPB, RAN, RANBP3, RAP1B, RAPGEF2, RASSF8, RBM26, RBM47, RCOR1, RFX3, RIMKLB, RLIM, RNF145, RNF146, RNF150, RNF152, ROBO2, ROCK2, RORA, RORB, RPS6KA3, RPTOR, RRAS2, RSF1, RUNX1, RYR3, S1PR1, SACM1L, SALL3, SALL4, SAMD12, SAMD4A, SCAMP1, SCD, SCHIP1, SCML1, SCML2, SEC24C, SENP5, SERBP1, SERTAD2, SERTAD4, SESN3, SFMBT1, SGIP1, SHH, SHOC2, SIK3, SIM1, SIPA1L1, SIPA1L2, SIX4, SLAIN2, SLC10A7, SLC12A5, SLC22A23, SLC25A25, SLC35E1, SLC35F1, SLC35F3, SLC38A2, SLC44A1, SLC45A4, SLITRK1, SLITRK4, SMAD7, SMAP1, SMG7, SNAI2, SNN, SORBS1, SOS1, SOWAHC, SOX5, SOX6, SPAG9, SPIRE1, SPTY2D1, SRGAP1, SRPK2, SRSF5, SS18L1, SSX2IP, ST8SIA3, ST8SIA4, STAU1, STIM2, STOX2, STRN, STX16, STXBP5, STXBP6, SYNE1, SYT11, TAB3, TAF4, TAFA2, TAOK1, TARDBP, TBC1D14, TBC1D15, TBC1D2B, TBC1D4, TBC1D9, TBL1X, TBL1XR1, TBL1Y, TBPL1, TCERG1, TCF7L2, TDRP, TENT4B, TFAP2C, TGFBR1, TGFBR3, TIMP3, TLK1, TLL1, TM9SF3, TM9SF4, TMCC1, TMEFF1, TMEM131, TMEM132D, TMEM161B, TMEM178B, TMEM242, TMEM47, TMEM64, TNFRSF11B, TNPO1, TNRC6B, TNS1, TOX, TRIM13, TRIM2, TRIM71, TRPM3, TRPM7, TSC22D2, TTLL7, TXNDC5, UBE2H, UBE2QL1, UBE2W, UBN2, UBP1, UBR2, UGCG, UNC5A, UNC5D, USP12, USP15, USP24, USP42, USP9X, USP9Y, VCAN, VCL, VGLL4, VMP1, WASF1, WASL, WDFY3, WDR37, WDR7, WNK1, WWC1, WWC2, XKR4, XRN1, XYLT1, YAP1, YTHDC1, YWHAB, YWHAG, YY1, YY2, ZBTB34, ZBTB8B, ZCCHC14, ZDHHC3, ZEB1, ZFAND6, ZFHX4, ZFP36L1, ZFP36L2, ZIC3, ZMYND11, ZNF292, ZNF536, ZNF654, ZNF800, ZZZ3
Column: 41598_2024_54915_MOESM3_ESM.xlsx-miR-181a-5p-Ortholog_of_target_gene

Genes (354): ABCA1, ACTB, ADAMTS3, ADGRA3, ADPGK, AGO2, AKAP11, AKAP13, ALKAL2, ALX1, ANKIB1, ANKRD10, ANP32E, AP1G1, AP3D1, ARCN1, ARFIP1, ARHGAP21, ARHGEF3, ARID2, ARK2C, ARPC1A, ASH1L, ASPH, ASXL3, ATF2, ATG3, ATP6V1A, ATP6V1B2, ATXN2, ATXN7L1, AZIN1, BACH2, BCL7A, BDNF, BICD1, BMPR1B, BTAF1, CABLES2, CALM1, CALM2, CAMK4, CASK, CBL, CBX8, CCDC85C, CCND1, CCND2, CCZ1, CCZ1B, CD164, CERT1, CITED2, CLCN3, CLOCK, CLTC, CNN3, COL19A1, CORO1C, CPEB1, CPED1, CREB5, CREM, CRIM1, CTBP2, CTNND2, CTTNBP2NL, DBNL, DDX17, DDX3X, DDX3Y, DDX5, DHX15, DICER1, DLG1, DLG2, DNMT3A, DONSON, DSE, E2F5, EFNB2, EIF1AX, EIF4E, EIF4E3, EIF5A2, ELF1, ELOVL6, EML4, EPB41L4B, EPC1, ERBIN, ETS1, EYA4, FAM91A1, FBXO33, FBXW7, FGFR3, FNBP1L, FNDC3A, FNDC3B, FOXP1, FRS2, FUBP1, FZD7, G3BP1, G3BP2, GCLC, GDAP1L1, GFRA1, GJA1, GLCCI1, GLCE, GLIS2, GNAQ, GNB4, GPR137C, GPR158, GPR85, GTF2B, H3-3B, H3-5, HAND2, HCN1, HDAC4, HDGFL3, HECW1, HIPK3, HIVEP2, HMGN3, HMGN5, HNRNPA3, HNRNPK, HNRNPU, HOXA3, HS3ST3B1, HSP90B1, HSPD1, HSPE1, HYCC1, IGF1, IL1RAPL1, ITGB1BP1, JARID2, KALRN, KAT6A, KAT6B, KCND3, KDELR2, KIF2A, KLF4, KMT2E, KPNB1, KTN1, LCOR, LEF1, LRATD1, LRCH1, MAB21L1, MAGI2, MAML2, MAN1C1, MAP3K1, MAPK1, MARCKS, MATR3, MCTP1, MECOM, MEIS1, MEOX2, METRNL, MGAT4A, MIER1, MIPOL1, MMD, MNT, MON2, MPP7, MSANTD2, MTHFD2, MTSS1, MXD1, MYEF2, MYLK, NAB1, NALF1, NAMPT, NBEA, NDFIP2, NET1, NEXMIF, NFAT5, NFATC3, NOL4L, NPAS3, NR4A2, NR4A3, NRCAM, NRP1, NSD3, NUCLEOLIN, NUTF2, PALS1, PAX3, PAX6, PAX7, PDCD10, PDCD4, PDE7A, PDGFA, PDHA1, PDIK1L, PFN2, PGRMC1, PHLDA1, PHLDA2, PICALM, PLAG1, PLEKHA1, PLPPR4, POTEG, POTEI, POTEM, PPP2R2D, PPP2R5A, PPP4R2, PPP4R3B, PRKACB, PTBP1, PTGR3, PTMA, PTPN1, PTPN4, PTPRD, PTPRG, PTPRS, RAB5A, RAP1B, RAPGEF2, RARB, RASA1, RBMXL1, RNF111, RNF150, RNF38, RNF44, RNGTT, ROR1, RORA, RRBP1, RSBN1, RSBN1L, RSF1, RSPO3, RYBP, SCML2, SEC62, SEC63, SEMA6D, SFMBT2, SFPQ, SGIP1, SH3GL1, SKIDA1, SLC10A7, SLC25A25, SLC25A36, SLC30A9, SLC38A2, SLC39A10, SLC39A9, SLC44A1, SLC45A4, SLC5A3, SLC71A1, SMARCB1, SMG7, SMIM14, SNAI2, SNAP25, SNX2, SOX6, SP2, SPEG, SPRED1, SPTLC3, SRI, SRSF1, STAG2, STC2, STK39, SULF1, SUZ12, SYNCRIP, SYT1, SYT14, TAOK3, TBC1D15, TBP, TCF7L2, TEX2, TGFBR3, TGIF1, THAP12, THBS1, THRB, TIMP3, TMCC1, TMEM243, TMSB4X, TMSB4Y, TNKS2, TNPO1, TOMM70, TPM3, TRIM2, TRPS1, TTC7B, TWF1, UBE2H, UBR5, UNC50, USP33, UST, UTRN, VAMP4, VEGFA, VEZF1, VGLL4, VMP1, WASL, WBP1L, WDR1, WDR48, XKR4, XPO6, YES1, YWHAB, YWHAQ, YWHAZ, ZC2HC1C, ZFHX4, ZFP36L1, ZFP36L2, ZMYND11, ZMYND8, ZNF148, ZNF217, ZNF236, ZNF281, ZNF516, ZNF652, ZNF800, ZNF827, ZZZ3
Column: 41598_2024_54915_MOESM3_ESM.xlsx-miR-206-Ortholog_of_target_gene

Genes (924): AAK1, ABCA10, ABHD10, ABHD17A, ABI2, ABL2, ABTB3, ACP1, ACSM3, ACVR2A, ACVR2B, ADAM23, ADAMTS3, ADGRL3, ADGRV1, ADM, ADRA2C, ADRB1, AFDN, AGO1, AGO4, AGPAT5, AGTPBP1, AHI1, AIFM1, AJAP1, AKAP6, AKAP7, AKT3, ALCAM, ALDH1A3, ALDOA, ALS2, AMBRA1, AMMECR1, AMMECR1L, AMN, ANGPT4, ANKAR, ANKFY1, ANKRD17, ANKRD46, ANKRD52, ANKZF1, ANO3, ANOS1, AP3S1, APBB2, APC2, APEH, APPL1, APRT, ARFGEF1, ARHGEF18, ARHGEF7, ARHGEF9, ARID5B, ARRDC4, ARSD, ASB7, ASH1L, ASPNAT, ASXL1, ATAD2B, ATF7IP, ATG16L1, ATG4A, ATG4C, ATL2, ATP13A3, ATP2B4, ATP8A2, ATXN1, ATXN7, B3GNT5, B4GALT5, BAHD1, BCAT1, BCKDHB, BCL9L, BEST4, BICC1, BLMH, BMPR2, BNC2, BNIP3, BNIP3L, BOP1, BPTF, C1QTNF8, C1orf21, C8orf82, CACNB4, CADM1, CADM2, CALD1, CAMK1D, CAMK2A, CAMSAP1, CASD1, CASZ1, CATSPERQ, CAV1, CBLN2, CBX2, CBX8, CCDC117, CCDC126, CCDC171, CCDC85C, CCDC92, CCPG1, CDC14A, CDC27, CDH18, CDH20, CDH6, CDK14, CDK5R1, CDK8, CDKN1B, CDT1, CDV3, CECR2, CELF1, CEP350, CERT1, CHAC1, CHDH, CHIC1, CHL1, CHM, CHN1, CHPF, CIAO3, CLCN3, CLCN4, CLCN7, CLDN22, CLK2, CLMP, CNBP, CNIH1, CNIH3, CNN1, CNOT2, CNOT4, CNOT6, CNOT6L, CNOT8, CNST, CNTD1, COL12A1, COL21A1, COL24A1, COL5A1, COL6A3, COMMD10, COPS3, CPEB2, CPLX2, CPNE8, CPSF6, CREB1, CSNK1G2, CSNK2A1, CTDSPL, CTNNBIP1, CTNND2, CTRL, CUX2, CXCR5, CXXC4, CYFIP2, DAB2IP, DACH1, DAZL, DBNL, DCAF1, DCP1A, DDB1, DDI2, DDX6, DENND5B, DEPDC1B, DERA, DERL1, DGKB, DGKI, DHX32, DIP2C, DIPK2A, DIXDC1, DLAT, DLG3, DLG5, DMRT2, DNAJB12, DNM3, DNTTIP2, DOCK11, DPF3, DPY19L4, DR1, DRGX, DST, DTNA, DTWD2, DUSP6, DUSP8, DUSP9, DYRK2, E2F4, E2F6, ECHDC1, EDARADD, EDEM1, EEA1, EFNB1, EFNB2, EI24, ELFN2, ELOVL1, EML4, EML6, EMSY, ENC1, ENG, EOMES, EPHA7, ERBB4, ERC1, ERO1B, ERP29, ESPNL, ESR2, ESYT2, EVX1, EZR, FAIM2, FAM110A, FAM110B, FAM110D, FAM133A, FAM133B, FAM169A, FAM171A1, FAM222B, FAM47E, FBN1, FBXL12, FBXL20, FBXL5, FBXL7, FBXO32, FGF12, FGF7, FGF9, FGFR2, FIGN, FLRT3, FMR1, FNDC5, FOXP1, FPGT, FREM2, FRMPD3, FRMPD4, FRY, FSHR, FST, FTO, FUBP1, FYTTD1, FZD7, FZD8, GABBR2, GAK, GAL3ST3, GAS1, GBX2, GDAP2, GDI2, GDNF, GFPT1, GFRA1, GHR, GJB5, GLCCI1, GLI4, GLIS2, GLRA2, GMFB, GMPPB, GNAL, GNAZ, GNG2, GOLGA5, GOLGA8R, GOLT1B, GPAT2, GPC4, GPER1, GPM6B, GPR132, GPR158, GPR171, GPR25, GPS1, GRK5, GRM2, GRM8, GSDMD, GTF2F2, GYG1, HACE1, HAPSTR1, HECTD4, HEG1, HERPUD1, HES1, HFE, HHIPL1, HIC1, HIF1A, HK1, HMGA2, HMGB1, HMGXB3, HMGXB4, HNF1B, HNRNPA0, HOXA1, HOXA5, HOXC10, HPS1, HRK, HSPA8, HSPA9, HTR7, ID2, IGDCC4, IGSF11, IKZF2, IL18BP, ILRUN, INF2, INHBB, INO80, INPP4A, IPMK, IRF2BP2, IRS1, ISCA2, ITCH, ITGA8, ITGAV, ITPKA, ITPR1, ITPRIPL2, JADE1, JADE2, JAG1, JAKMIP3, JARID2, JPH3, KAT6B, KBTBD8, KCNA5, KCND1, KCNJ2, KCNJ6, KCNK2, KCNQ5, KCTD12, KCTD15, KDELR2, KDM2A, KDM5A, KDM5B, KHDRBS3, KIAA0232, KIAA1549L, KIF13A, KIF16B, KIF1B, KIF3B, KIF5B, KLF6, KLF7, KLF9, KLHL29, KLHL3, KLHL31, KMT2A, KPNA1, KPNA4, KPNB1, KREMEN1, KRT76, KRT80, LAMB3, LAMC1, LCOR, LDHB, LDLRAD2, LDLRAD4, LEF1, LEMD3, LGR4, LHFPL2, LHX1, LHX2, LIMA1, LIMD2, LIN7C, LIPN, LMAN2L, LMF2, LMO1, LRCH1, LRCH3, LRIG1, LRMDA, LRP3, LRP6, LRRC1, LRRC40, LRRC45, LRRIQ1, LRRN3, LYPLA2, MACF1, MADD, MAMDC4, MAN1A1, MAN2A1, MAP4, MAPK10, MAPK11, MAPK8IP3, MARF1, MATR3, MC1R, MCEE, MCM6, MCMBP, MCRIP1, MCU, MDFI, MDM4, MECOM, MED12L, MED13, MED13L, MED22, MEX3B, MFAP3, MFN1, MGAT4A, MIEF2, MIER1, MINPP1, MLH3, MLLT3, MLST8, MMAB, MMP15, MN1, MOSMO, MPP7, MRPS25, MSANTD3, MSMP, MTCL3, MTDH, MTMR10, MTURN, MUC19, MVB12B, MXI1, MYB, MYH10, MYO16, NAA15, NAGLU, NALF1, NALF2, NATD1, NAV1, NAV2, NAV3, NBEA, NCAM1, NCOA2, NDC1, NDNF, NDRG1, NDUFA2, NDUFC2-KCTD14, NEFM, NEK6, NETO1, NEUROD1, NEXMIF, NF1, NFATC2, NFIA, NFKBIZ, NGFR, NIPAL4, NKX6-2, NLGN4X, NOVA1, NPHP3, NPHP4, NPTX2, NPTXR, NR1D2, NR1I3, NR4A2, NR4A3, NRP1, NRP2, NSD2, NTN1, NTNG2, NUCKS1, NUDCD1, NUDT3, NUFIP2, OGN, OPN3, OPRL1, OR2A4, OR2G6, OR4N2, ORC5, OTUD3, OTUD4, OXLD1, OXSR1, P2RX6, P2RY12, PABPC1, PABPC1L, PABPC3, PACRGL, PACS1, PACS2, PAK3, PAOX, PARD6B, PARP6, PARPBP, PAX9, PBRM1, PBX1, PCDH10, PCDH17, PCDHB16, PCMTD1, PCSK5, PCYT1B, PCYT2, PDE7A, PDE8A, PDIA3, PDIK1L, PDZD8, PEAK1, PEX6, PGPEP1, PHF13, PHF20L1, PHF6, PHLDB2, PHTF2, PIAS4, PIGG, PIK3CA, PIK3IP1, PIK3R1, PIP4K2A, PITPNM2, PITX2, PKD2, PKN2, PLAGL2, PLCH2, PLD1, PLEKHA6, PLEKHG5, PLEKHM3, PLK2, PNISR, POC1B-GALNT4, POFUT3, POLA1, POLH, POLR2F, POLR3H, POM121C, POU2F1, POU2F3, POU3F3, POU4F1, PPARGC1A, PPARGC1B, PPL, PPM1A, PPM1M, PPP1R12A, PPP1R9A, PPP3CB, PRDM16, PRDM6, PRKAA2, PRKACB, PRKAR1A, PRKAR2B, PRKCB, PRKX, PRLR, PROSER1, PRSS23, PTBP2, PTGER3, PTMA, PTP4A2, PTPMT1, PTPRG, PTPRQ, PURA, PXYLP1, PYGB, PYROXD1, QKI, RAB14, RAB18, RAB26, RAB39B, RAB3C, RAB40C, RAB8B, RABEP1, RAC1, RAF1, RALGPS1, RALGPS2, RAN, RAP2A, RAPGEF1, RAPGEF2, RASAL2, RASL11B, RAX2, RBBP5, RBM18, RBM27, RBM7, RC3H1, RGS20, RGS9, RHOG, RHOT1, RIMS1, RND3, RNF11, RNF126, RNF148, RNF152, RNF19A, RNF2, RNF217, RNGTT, RNPEPL1, RPTOR, RPUSD1, RRP1, RSPRY1, RTEL1, RTTN, SACK1B, SAMD10, SASH3, SCARF1, SCD5, SCML1, SCML2, SCN1A, SCRT1, SDF4, SEC23IP, SEC24D, SEC31B, SELENOF, SELENON, SEMA6A, SEMA7A, SERINC1, SESN3, SETBP1, SGCD, SH3BGRL3, SH3GL2, SH3RF1, SHF, SHOC2, SIK2, SIN3A, SIPA1L1, SIRT1, SLC12A5, SLC35F1, SLC35F5, SLC38A4, SLC39A12, SLC46A1, SLC7A4, SLC9A6, SLITRK4, SLMAP, SLX4, SMAD1, SMAD5, SMAP1, SMAP2, SMUG1, SNAPC5, SNCA, SNIP1, SNRK, SNX25, SOCS2, SOS2, SOX11, SOX30, SOX5, SOX8, SPAG9, SPDYA, SPHKAP, SPIN1, SPSB1, SPTLC3, SRF, SRGAP2, SRPRA, SRR, SRRM3, SSBP2, SSC4D, SSTR2, SSTR5, ST3GAL6, ST8SIA4, STAC, STAG1, STEAP4, STIM2, STK10, STK11, STK39, STOX2, STRBP, STRN, STRN3, STT3B, STX7, SUFU, SUV39H1, SYCP2, SYNGR2, SYNPR, SYT1, SYT11, SYT6, TAF4B, TAPT1, TAS1R1, TBC1D15, TCF12, TCF21, TCF25, TCF3, TCF7L2, TDRP, TEDC2, TEK, TENT4A, TENT4B, TENT5A, TENT5D, TET2, TFAP2B, TFAP2E, THRB, TJP2, TLE4, TLR4, TLR6, TMED7, TMEM106C, TMEM132B, TMEM151A, TMEM151B, TMEM161B, TMEM170B, TMEM183A, TMEM242, TMEM47, TMEM9B, TNFRSF13C, TNKS, TNRC6A, TOM1L2, TOMM6, TOR4A, TP53INP2, TPM1, TRAPPC13, TRDMT1, TRERF1, TRIM11, TRIM33, TRIP12, TRMT1L, TSC1, TSHZ2, TSR1, TUBB2B, TUBB6, TUBGCP6, TUT7, TXLNA, TXLNG, TXNDC17, UBE2F, UBE2N, UBE2Q2, UBFD1, UBN2, UCK1, UGCG, UMAD1, UNC5C, UQCRH, USP2, USP25, USP27X, USP31, USP51, UVRAG, VAPB, VAV2, VCL, VCPIP1, VEZF1, VGLL4, VKORC1L1, VPS13A, VPS13B, VPS26A, VWA1, WDR33, WIF1, WNT1, WNT8B, WNT9B, WT1, WWC2, XIRP1, XRN1, YIPF4, YPEL2, YTHDF2, YWHAH, ZBED4, ZBTB20, ZBTB42, ZBTB7A, ZBTB7B, ZBTB8B, ZC3H12B, ZC4H2, ZCCHC14, ZDHHC17, ZDHHC18, ZFAND2B, ZFC3H1, ZFP36L1, ZFP62, ZMAT4, ZMYM4, ZMYND11, ZNF12, ZNF233, ZNF276, ZNF318, ZNF322, ZNF335, ZNF347, ZNF41, ZNF445, ZNF471, ZNF502, ZNF503, ZNF512B, ZNF517, ZNF609, ZNF618, ZNF648, ZNF652, ZNF653, ZNF654, ZNF70, ZNF707, ZNF74, ZNF780A, ZNF780B, ZNF8, ZRANB1, ZZZ3
Column: 41598_2024_54915_MOESM3_ESM.xlsx-miR-222-Ortholog_of_target_gene

Paper: PMC10884404 (part 2 of 2)
